Source: Rummagene, which extracts columns of genes from supplementary tables. Genes are given as human symbols even where the study used another organism, and not in the table's order.

Genes (9): BLK, FGR, FRK, FYN, HCK, LCK, LYN, SRC, YES1
Column: 13058_2021_Article_1452.nxml--Gene_Symbol
Caption: Interestingly, multiple Src Family Kinases (SFK) were induced by Dox in MCF7 cells (Table **1**)  Members of Src Family Kinases are upregulated following Dox treatmentSRCFYNYES1FRKBLKFGRHCKLCKLYN

Paper: PMC8317414
